Gene lists read by software from the paper's tables and supplementary files (Rummagene). Names were converted to human gene symbols, whatever the organism studied; row order is not kept.

Genes (10): CYP2E1 CYP1A1 CYP3A4 CYP2C19 CYP2B6 CYP2C8 CYP2A6 CYP2J2 CYP1B1 CYP1A2
Column: es2c09576_si_002.xlsx-Ensembl-Homo_sapiens_Protein_Gene; es2c09576_si_002.xlsx-InParanoid-Homo_sapiens_Protein_Gene; es2c09576_si_002.xlsx-ORCAN-Homo_sapiens_Protein_Gene; es2c09576_si_002.xlsx-Summary-Homo_sapiens_Protein_Gene
Caption: es2c09576_si_002.xlsx

Paper: PMC10286317
